Paper: PMC12412633
Gene lists read by software from the paper's tables and supplementary files (Rummagene). Names were converted to human gene symbols, whatever the organism studied; row order is not kept.

Column: v1.xml-Table_1-Gene
Genes (27): PEG10, DNMT1, FEZF1, FZD3, MGMT, BDNF, SMARCA4, PTPRR, HMX3, LMX1A, PLXNA4, IRX5, GNAS, SOX18, SV2C, VAX1, LBX1, RIMS1, GLI2, BRINP2, BMP7, SOX9, GRIN3A, KCNMA1, SIM2, GDNF, NMUR1
